Paper: PMC12174100
Source: Rummagene, which extracts columns of genes from supplementary tables. Genes are given as human symbols even where the study used another organism, and not in the table's order.

Column: fphar-16-1572621.nxml-TABLE_7-Gene_symbol
Genes (10): KLF10 CX3CR1 DUSP6 PPP1R15A JUN ZFP36 ATF3 MYADM EEIG1 DUSP1
